Paper: PMC13626699
Source: Rummagene, which extracts columns of genes from supplementary tables. Genes are given as human symbols even where the study used another organism, and not in the table's order.

Column: aging-17-12-206347-s006.xls-Blood_Vessel_-_M29-Unnamed_7
Genes (6): B3GAT2, FBXO22, IMPG1, RBM12B, TAS2R20, UQCC1

Column: aging-17-12-206347-s007.xls-Blood_-_M11-Unnamed_7
Genes (6): CAMP, CEBPE, LPO, RNASE3, STOX2, TCN1

Column: aging-17-12-206347-s007.xls-Brain_-_M16-Unnamed_7
Genes (7): AGBL2, C6, CCDC40, CFAP45, SLC44A4, SPAG8, WDR93

Column: aging-17-12-206347-s007.xls-Adipose_Tissue_-_M27-Unnamed_7
Genes (5): ARMC9, C1R, FSCN1, P4HA3, POGLUT2

Column: aging-17-12-206347-s007.xls-Blood_Vessel_-_M14-Unnamed_7
Genes (5): CHMP4A, COX11, ELP4, IAH1, SELENOK

Column: aging-17-12-206347-s007.xls-Skin_-_M9-Unnamed_7
Genes (5): ABTB1, ACAD11, P4HTM, SEPSECS, U2AF1L4

Column: aging-17-12-206347-s007.xls-Skin_-_M12-Unnamed_7
Genes (5): HIF1AN, IQCE, NOP9, TAF8, TOPORS

Column: aging-17-12-206347-s008.xls-Blood_-_M8-Unnamed_7
Genes (5): F2, FNDC4, ITIH2, SAA4, SERPINA11

Column: aging-17-12-206347-s008.xls-Skin_-_M14-Unnamed_7
Genes (7): CLSTN3, ELOVL3, HAO2, IYD, SGK2, SH3TC2, THRSP
